Gene lists read by software from the paper's tables and supplementary files (Rummagene). Names were converted to human gene symbols, whatever the organism studied; row order is not kept.

Genes (121): TMEM132C PRSS36 NKAPL CLVS1 DSEL LMTK3 GP5 WDR47 MDGA2 TP53 PAPPA2 NUP62 PCDH10 CDH8 LRP12 CYLC1 GPC2 EPHA6 MAGEC1 UGT1A10 TLR4 ASIC4 SYCP2 DCC OR5H1 PPP4R1 RGPD2 TMEM156 TMEM63C IVL KCNQ5 ARID1A EYS FAM133A FAT3 STXBP5 PIK3CA ZNF730 H1-3 ZNF208 OR6F1 CNTLN PQBP1 NPY2R CSMD3 SC5D LRP1B PROS1 CLEC12B NECTIN3 PCDHB13 ARID2 ZNF784 KRTAP9-2 ACBD3 RTL4 JAG1 DMD KRAS CARNMT1 RNF43 MTNR1B UGT2B11 BCORL1 PCLO FANCM WNT1 SERPINI2 PTPRQ POTEE SYNE1 QTMAN KMT2D ZFHX4 ADAMTS19 CDC14A MAGEB6 NUMA1 AXIN1 MAGEE1 MUC16 OR2W3 CLPP REDIC1 C10orf88 RUSF1 HOMEZ OR13C5 FSCB AXIN2 FAT4 DCHS2 PTPRD LRRTM1 OR4E2 NOVA1 CNTN3 RGS18 CSMD1 DCLK1 PPP1R3A TRIM55 CDH9 ZNF236 FOXD4L5 UTP25 DOCK3 ACVR2A RPTN DYNC2I2 ACTRT1 C10orf71 TTN TPPP OR12D3 CIC IL1RAPL1 PCDHB3 CCDC144A LOXHD1 AP1G2
Column: aay4211_Table_S3.xlsx-Sheet1-Table_S3_SMGs_identified_in_this_study
Caption: Table S3

Paper: PMC7043923
